Paper: PMC6443994
Gene lists read by software from the paper's tables and supplementary files (Rummagene). Names were converted to human gene symbols, whatever the organism studied; row order is not kept.

Column: fgene-10-00252.nxml--Gene_symbol
Caption: considered them as potential T2D-associated genes. Below, we respectively list their gene information in **Table 4**  Annotation on predicted potential T2D-assocaited genesCARD9CHUKFBP1FOSGNB4NFKBIBPGM1PRPS1RXRASHC1STAT4ATP5OCAMK2AGLB1MAP3K7PDGFRAPRKACBRASGRF1RPS6KA1CNTFRGALMMAP2K7PSMD9PTPN6RASGRF2RASGRP2RYR3
Genes (27): ATP5PO CAMK2A CARD9 CHUK CNTFR FBP1 FOS GALM GLB1 GNB4 MAP2K7 MAP3K7 NFKBIB PDGFRA PGM1 PRKACB PRPS1 PSMD9 PTPN6 RASGRF1 RASGRF2 RASGRP2 RPS6KA1 RXRA RYR3 SHC1 STAT4
